Gene lists read by software from the paper's tables and supplementary files (Rummagene). Names were converted to human gene symbols, whatever the organism studied; row order is not kept.

Genes (12): ITGA1 SIPA1 RPL6 TAPBP CIRBP PPIF COMMD7 RAB3D NOTCH3 ISYNA1 PRDX5 TNFAIP2
Column: MOL2-11-1711-s001.docx-0-Gene
Caption: Pa02C as the reference gene. The primers used for qRT‐PCR are detailed in Table **S1**  Table S1. Primers used for qRT‐PCR  Click here for additional data file

Paper: PMC5709621
